Paper: PMC8044159
Source: Rummagene, which extracts columns of genes from supplementary tables. Genes are given as human symbols even where the study used another organism, and not in the table's order.

Column: 41598_2021_Article_87353.nxml--Gene_name; 41598_2021_Article_87353.nxml--Genes
Caption: total score and gene co-expression scores in the FpClass analysis are presented in Table **2**  Partner scores of the top 10 upregulated genes associated with ILA between the IL-1β and ILA-IL-1β groups analyzed by the FpClass toolCXCL10SMAD4EIF2C3TP53EIF2C2PIK3CAMED13IRF3MX1OASL
Genes (10): OAS3, PIK3R1, MAVS, HUWE1, DICER1, STAT1, MED13L, EP300, DDX6, IFIT2

Column: 41598_2021_Article_87353.nxml--Predicted_partner_gene
Genes (10): OASL, CXCL10, MX1, MED13, IRF3, AGO2, AGO3, TP53, PIK3CA, SMAD4
